Paper: PMC3704141
Gene lists read by software from the paper's tables and supplementary files (Rummagene). Names were converted to human gene symbols, whatever the organism studied; row order is not kept.

Column: v1.xml-Table_1-Chemokine_receptor
Genes (13): CXCR3 CCR2 CXCR2 CCR5 CCR3 CCR1 CCR7 CCR6 CXCR4 CXCR1 CX3CR1 CCR8 CCR4
